Paper: PMC11180744
Source: Rummagene, which extracts columns of genes from supplementary tables. Genes are given as human symbols even where the study used another organism, and not in the table's order.

Column: fendo-15-1360430.nxml-Table_1-Type_name
Genes (100): ACACA ACKR3 ACSL3 AKR1C3 ANG AR ARHGEF2 AVPR1A BACC1 BMI1 C5AR1 CAPN2 CDCP1 CHRM3 COBLL1 CTSK EGFR EIF2AK4 EPO ERBB2 EZH2 FGFR1 FOXA1 GATA2 GLI2 GLI3 GPX2 GRB10 GSE1 HAT1 HIF1A HMGB1 HMOX1 IL4 IL6 INMT ISL1 KDM1A KDM3A KDM3B KDM4B KDM5B KDM5C KDM8 KIF15 KIF20A KIF4A LIMK2 MAPK4 MED1 MED12 MID1 MST1R MYBL2 MYC MYCN NANOG NCOA3 NEK6 NRG1 NRP2 PADI2 PCDH7 PHB1 PKIB POU5F1 PPFIA4 PRKAR2B PRMT5 PROS1 PRPF6 PRRT2 PTGER4 PTTG1 RNF8 SEMA3C SLC2A1 SLFN5 SMAD3 SOCS3 SOX2 SQLE STYK1 TCF7L1 TFF3 TNK2 TPD52 TRAF4 TSPAN8 TXNDC5 UBE2C UGT2B17 UHRF1 USP16 VAV3 WNT5A WNT7B YAP1 YBX1 ZRSR2

Column: fendo-15-1360430.nxml-Table_2-Type_name
Genes (17): DAB2IP DPP4 FOXO1 GNPNAT1 HSD17B4 KLF5 LCMT1 LRIG1 NDRG2 PAGE4 PDCD4 PDE4B PTEN RB1 TCF7 ZBTB16 ZBTB7A

Column: fendo-15-1360430.nxml-Table_3-Type_name
Genes (13): CLDN3 CPT1B FOXC2 HSD3B1 LIF LY6D MED15 MUC1 NR6A1 PHF8 RGS2 SLPI STAT3
